Paper: PMC12043825
Source: Rummagene, which extracts columns of genes from supplementary tables. Genes are given as human symbols even where the study used another organism, and not in the table's order.

Column: 41467_2025_59346_MOESM1_ESM.pdf-0-COL6A6
Genes (12): CHADL, COL1A1, COL6A5, HAPLN1, LGALS1, MATN1, MATN3, MATN4, MFAP4, NTN3, PLS1, TGFB3

Column: 41467_2025_59346_MOESM1_ESM.pdf-0-MAML1
Genes (8): APEX1, FOXO4, GLI3, JADE1, OGG1, PARP12, SDE2, ZNF83

Column: 41467_2025_59346_MOESM7_ESM.xlsx-Fig_2d-Unnamed_0
Genes (14): ALKBH5, CBLL1, CMTR2, FTO, METTL14, METTL3, VIRMA, WTAP, YTHDC1, YTHDC2, YTHDF1, YTHDF2, YTHDF3, ZC3H13

Column: 41467_2025_59346_MOESM7_ESM.xlsx-Fig_2f-Unnamed_0
Genes (19): ACAN, ATF2, COL11A1, COL11A2, COL1A1, COL2A1, COL9A1, COL9A2, COL9A3, DDRGK1, GDF5, NCAM1, PBXIP1, RUNX2, RUNX3, SOX5, SOX6, SOX9, TNC
